Paper: PMC5517520 (part 48 of 64)
Source: Rummagene, which extracts columns of genes from supplementary tables. Genes are given as human symbols even where the study used another organism, and not in the table's order.

Column: 41598_2017_5960_MOESM3_ESM.xlsx-Supplementary_Table_3-Unnamed_61
Caption: kinase substrates from PhosphoSitePlus6, we generated high, medium and low stringency consensus motifs for **3**  Supplementary Table 3
Genes (1755): SSRP1, NSRP1, F13A1, ZNF623, PAXBP1, EFCAB7, RPS25, SORD, CALD1, CNTN6, UPF2, ZNF483, ADGRV1, ARID1A, ENO2, TLK2, VPS11, CSNK1E, JMJD6, DMXL1, P2RY14, MACO1, APP, MRPL45, GKAP1, MGAT4A, SAFB, PDE12, FAM9A, ZNF670, RBBP6, GDF6, NANOGP8, IFT172, PREPL, SATL1, CIITA, PLXNA1, NEDD4, FGFBP1, MYB, ASXL2, TMEM164, ZSWIM2, PLPP2, EML6, SKIDA1, CCDC125, KCNH1, ACAA2, LGALS9B, CNTN3, CFAP410, HLF, LRRC7, RTL6, E2F7, IKZF5, ANAPC4, CPA4, AP5M1, NUFIP2, DCP2, CCDC83, WDR70, RADX, CRACD, OSBPL6, RIPK2, C2CD3, SCAF8, ROBO1, LAMC3, FAM193A, LIPE, MOSPD2, PSMA6, GOLGA8Q, RSRC1, MCM9, ZNF839, MUC6, ANP32D, GOLGA8K, SYT2, TMEM151A, GLI3, SRSF2, GH1, FGD1, SRCAP, PLPPR5, RGPD3, SHROOM3, XPC, KIF20B, RECK, MTNAP1, ATG2A, POLA2, DZANK1, STK36, PLCB3, RUBCN, KCNC1, ANAPC7, SHE, TIRAP, EML1, OLFM4, CNTNAP5, ZDHHC8, ZNF541, MLLT10, HNRNPDL, PHACTR2, MUCL3, CLEC4F, ZNF865, NID2, CATSPERB, SNX30, GDF15, ECE1, FAM227B, NF1, SUFU, SLC11A1, WDR5B, RAB11FIP1, OR4C16, KIT, TTC28, SHH, KARS1, CERS1, KLHL13, PHIP, TTC24, BAZ2B, FNBP1, OBSCN, COIL, KIF26B, COL28A1, PPIG, SWT1, NEGR1, TLN1, TRIM31, LIMCH1, WDR62, SYNDIG1L, ZNF768, ANO8, GOLGA8N, CPNE6, MBTD1, WDR87, UBAP2, HTT, MERTK, ZNF875, PRDM2, SCYL3, ZFC3H1, UGGT1, SMG7, PRR23D1, ATRX, HPS6, SCAF1, PTCD1, ATN1, GYG1, NMRK1, PCLAF, TAF1L, HEATR6, MCC, FRMD8, ACSL5, ZSCAN16, PLEKHA6, TSG101, CLASP1, RAB11FIP5, KAT6B, CUL4B, IFIT3, CACNG4, SERPING1, CFAP126, PCDH9, ERI1, TBXA2R, TUBE1, EXPH5, OR7D4, MAST3, CHD9, NUGGC, LMAN1, IL16, GTSE1, MAP4K5, SLC45A1, SLC39A9, ATP6V1B1, ZC3H14, THAP11, ANKS4B, BRD2, NUP214, ZHX3, LRFN2, MEIOSIN, POLD2, MAGEB6B, CACNG3, TENM4, INTS12, MYO1H, OR1J2, MYH8, POLQ, AKAP13, IL37, UBE2Q2, MGME1, CPSF1, KRT14, UBE4B, ERCC5, SHTN1, LURAP1L, ELMOD1, RTN3, EFCAB13, AGBL1, KDM3B, CKAP5, SLC1A5, CEP63, POLD3, HHIPL2, ABCC2, SACS, POM121L2, SLC2A6, SLTM, TXNRD3, MUC4, SERTAD4, REST, PRR23D2, SARNP, FREM2, TAF9, SCN9A, BID, TCF21, TSPOAP1, RMND5B, C8orf76, ATOSA, SNAP47, PC, RASA4B, TOP1MT, ASH1L, ZFAND3, VPS13A, CPT1A, GOLGA8T, OR1F1, PPP1CB, NCOA7, CNTN5, TLR2, DLC1, RABL6, PRDM6, SPAG17, PAG1, CIMIP2A, NHS, DTD1, CAPN15, ARPP21, FRY, SH3PXD2A, RASSF8, RFC1, SCHIP1, CSF3R, FAM90A14, RNF126, DCAF5, CRAMP1, ADGRG4, PPDPFL, CCPG1, FAM133A, RASA4, TTF2, UBE2O, MYBL1, NCOR1, ZSCAN29, CLSPN, CATSPERT, PLAGL2, MYH2, ATM, NOSTRIN, SPRY2, NR1D1, RFX7, IL12RB2, USP54, PLK1, CCDC39, LRTM3, DNAH6, MAF1, PIK3CD, HMGCR, SWAP70, ZC3H18, HOXD4, ZMIZ1, ZNF850, FRMPD3, AP2M1, ZC3HAV1, C18orf63, ATXN7L1, NMB, NIPBL, RIMS1, MUC12, SACK1F, NXPH1, BRD9, SHANK3, RSPRY1, GARRE1, TRIM67, SAMD9L, LAMTOR3, DIDO1, FGD6, KDM5A, ZNF615, HSPA4L, TRIM49B, TSC2, TESPA1, ATF7IP, SCN1A, CHD2, RBM28, RPS6KA4, RANBP3, ATF6B, SGIP1, ZRANB1, SYMPK, MFNG, CEP68, PATE4, KIR2DL5B, ITIH6, CDK5RAP3, KRT18, TULP2, CHD8, PCLO, TMEM221, NUAK1, SMARCC2, CD163, PLXNB1, GOLGA8R, SERPINA10, MEOX2, CHMP4B, ZNF622, PWWP3B, POLR3D, RGS18, PLAG1, ODR4, PRKG1, KCNH7, ZNF629, MUC3A, ELF4, SGCZ, GSS, HFM1, UBR5, ASAP1, CBX2, PCDHGC3, HSPB7, MTF2, TOGARAM1, NOLC1, PHLPP2, KCNS3, DNAAF2, ROR1, OSBPL8, KLHL4, MEDAG, HIF1A, SYDE1, MYOM1, EDC4, SOS2, PRAMEF5, PPP2R5B, IFT81, AHSA1, NEFM, PSMD6, LMNA, B4GALNT4, NFE2L1, REPS2, RIMS2, ZFAT, PLEKHD1, RTEL1, ITPRID2, FOXK1, CCDC158, TDP2, RBM19, FAM90A7, TBATA, FAT3, ZBTB4, MYT1L, LAMA5, PHF3, TRIP12, RAB3IL1, RUVBL1, TENM2, STAB1, ITPKB, TDRD5, KIAA2012, RMI1, DAB2, SPMAP2L, LRRC8B, RFPL3, TTC21A, NSD2, NKAPD1, WDR24, ERBIN, MYC, SYNE1, PELI2, FAM90A8, RBSN, BTBD3, GPR153, DRP2, SLC39A10, RNF157, CREB3L2, UBR2, SPINT2, CCNB3, TG, CEP164, PPP1R12B, NIPSNAP3B, MAGEC2, SETD1A, TNKS2, QSER1, ZC3H13, GBF1, FRS2, ZFAND5, RBFOX2, CIZ1, TOP2B, SELP, CCDC88A, SCN7A, JRKL, PRG4, SOX11, APC, AFF3, CEP162, FOXC2, TRIM22, MEOX1, NEFH, PHF1, TANC2, ZNF654, CHL1, UBXN4, KIAA1586, SOX4, DACH1, GEMIN5, LYRM7, RBM15B, SKAP1, AP4M1, MPHOSPH6, ZMYM2, RGS14, FSCB, NKX6-1, CHAMP1, ZNF558, CIC, BFSP1, MTCL1, RAPGEF2, OR4K1, GBP4, CECR2, GOLGA6L1, PIK3AP1, LGALS9, KCNC3, EP300, OBP2B, KLF16, BSN, ENC1, GRIA2, GPRIN3, UTP25, SCML2, TIAM2, CSRNP1, SLC35F5, ZNF30, PDGFRB, MAMSTR, LRCH4, GTF3C1, FRMPD4, BCL10, TFE3, TNS4, TECPR2, HJURP, CNTNAP3B, PML, EIF2AK3, ASXL3, FSIP2, KBTBD6, IL17F, NCKAP1L, NHSL1, RUNX1, SDAD1, ANKRD12, RIPPLY1, GOLGA3, EDRF1, ZP3, SRRM2, NAV1, TNIK, CCR7, RGS12, ARHGAP39, SRSF8, COL12A1, POU4F3, CENPQ, ADRM1, NEK4, TMTC2, PDCD11, SH2D3C, GALNT5, HEATR5A, BARHL1, PANK2, CASP1, OLIG2, RRM2B, RANBP2, SON, FLG, QRICH1, SPARCL1, N4BP3, INTU, CBX3, MAGEA10, HIVEP1, PROSER2, TEX15, UVRAG, CFB, LRAT, RGS3, DDX10, HIVEP3, ARHGEF11, PPFIBP1, ZBTB1, ANGPT2, ARID4B, PLEKHH2, FLT1, XRCC2, MAP7D1, MUC21, REM2, PNISR, RNF150, OR5AP2, FAM90A10, DVL3, MAP3K11, ATP8A1, KCTD5, PRR12, PRKAG2, RPS6, RALGPS2, C6orf132, DOLK, ATF7IP2, SIRPB2, BLM, FANCE, MAGEC1, MAGEL2, MPP7, SIX4, APOBR, SMTN, KLHL22, EXOG, BRWD3, LUZP2, TRIM34, ADAMTS20, LRTM1, NAV2, SEC14L1, ZNF703, PACS1, ZNF141, SMARCA1, TENT4A, FARP1, ZFHX4, FXR2, MUC19, ATG2B, OR1J1, ZCCHC2, PARD3, THAP6, JPH1, CC2D1B, FBXO33, PEX6, KLF4, IQCJ-SCHIP1, RP9, PDE4DIP, ACAP2, ANK2, PRICKLE4, KCNMA1, RLIM, PKDREJ, ALG2, DAPK2, FAM193B, ESPL1, OR14J1, RABGAP1L, CCDC148, CFAP92, ANTXR1, SH2B1, RBM41, CHAF1A, NKTR, ANKRD11, ZC3H3, UQCRC1, LIMD1, RAB35, WSB1, DDX18, HELB, OR4K14, TRIM6-TRIM34, MYO18A, TDRD10, ERCC4, SHANK2, RPS6KA5, TMPRSS11F, OTX1, ZNF879, SLAIN1, CCNL1, SSC4D, RGPD5, GOLGA8M, BCR, MCTP1, FER, SUZ12, KDM4B, LETM1, ZNF335, GPR179, RAPH1, HAUS6, TENT4B, F2, PLPP7, HEATR9, FOXF2, TLE4, ANKAR, HYAL3, RCN1, CD300LG, GMPS, CTTNBP2NL, ZNF583, ERF, UTP18, MAPK8IP3, SLC7A7, HDAC7, OR13J1, STK33, DAB1, TBCK, PPRC1, GAREM2, MRTFA, UIMC1, APOA4, NAA25, PLEKHM2, ZEB1, ARID4A, NOX4, IRF2, ABCA13, LMO7, DNAAF4, TRPC3, WIPF1, ARHGAP31, HDGFL2, PHOSPHO1, DNAH10, AKAP12, ANKRD30A, SPRY4, ANKRD40, COL17A1, BIVM-ERCC5, ENGASE, EML3, BDP1, BTBD10, SPINDOC, CDCA8, NCKIPSD, ZCCHC10, STARD8, CEP350, CABIN1, BRD4, ATP6V1B2, AFF4, STAMBPL1, LILRA2, PIGR, MITF, INSL4, GIGYF1, OR2A1, CPS1, NFIA, NLRC5, KIF25, PLEKHG2, BRD3, BTBD8, R3HDM1, KIAA1217, NAV3, IFIT5, OR10R2, C5orf34, REDIC1, DNAH8, MT-ATP6, STK31, ZRANB2, CWC22, KCNC4, ERC1, KATNIP, ABCC8, WASHC2C, WDR5, LRRC14B, CYP39A1, CUL5, CARD6, CC2D1A, CEP131, TAF1, CYP3A43, MEX3B, FRYL, IHH, LAMB4, FAM124A, TNRC18, TNFRSF11A, KIF21A, FAM169A, ZNF317, MIA3, BCLAF1, IRAG1, SOX10, USE1, TMC1, NRG2, S1PR2, SENP7, SUCO, FAM199X, ARID5A, HMGXB3, AHI1, OLIG1, FRMPD1, ABCD4, VCAN, UTRN, NLRP6, SBF1, AMBRA1, CCDC136, ATP5MF-PTCD1, PWWP2A, GABRA5, TNFRSF1B, KIF26A, KIAA1549, MAST2, ARAP2, MYO18B, SETX, SALL1, SARM1, TRPM4, GRAMD1A, ANKRD62, ZNF280D, MAP3K1, TEC, ERCC3, MAP3K2, SRRM1, SASH1, KIAA0232, ULK2, HECTD4, WDR88, PRSS12, MRPS9, SDR9C7, KDM4C, EBF2, RFPL1, SYT12, C11orf87, RPAP3, SKI, OR1N2, ZNF530, TRIM28, KDM6A, MIDEAS, CCDC150, MYH11, HIPK1, LAMB1, PCARE, BLTP1, ADGRL1, FAM221B, MRPS28, NCKAP5, KANSL1, PRAMEF6, GADD45A, CWF19L2, SEC23B, CCNT2, HIRA, RMP64, SPTY2D1, TMF1, HELQ, GOLGA8O, CRTC2, PRICKLE3, SRSF4, BIRC6, CNOT3, MAP3K13, APC2, SPRED3, RTKN2, BAHCC1, ZFYVE26, IGSF6, VAV3, TOP3A, NISCH, COL7A1, DDX3X, CCDC144A, SERPINB6, KLF12, PUS10, CBFA2T2, TBC1D32, DAAM2, TPH1, SPEG, PNN, METTL25, PDE8A, SPATA31D3, DFFB, ZNF532, SPHKAP, TEP1, TMEM181, LINGO2, HOXC12, TASOR2, DRG2, SLC16A8, MAST4, CFAP100, PKD1, TENM3, CMYA5, SPG11, ZNF609, ZNF197, GPRASP1, RIPOR2, USP9X, WIPF2, NXF2, CHMP6, SLC5A3, IL1RN, LAD1, RUSC2, ITGA2, PRDM1, PHACTR1, ERVV-2, MFAP3, SPATA31E1, STRN, HOXA1, TNFSF13B, TASOR, MAST1, SNCAIP, SMCR8, PRP4K, ABCC12, AKNA, ERC2, FXN, USP53, TTC3, SP4, SMC1A, SPRED2, SCAF11, BORCS5, CCHCR1, SYT4, TTC23, CPED1, USP10, BRD10, HTRA2, BRPF1, DCTN1, USP6, RAI1, RBBP8NL, POLI, WNK3, SETD5, RYBP, CADPS, ARHGEF10, GPR176, SPECC1, KIF14, BAP1, PPP1R3A, NPHS2, E2F4, ITGB7, SLC4A9, MEGF10, ZNF407, CFAP46, MTRES1, PBK, AMMECR1, PFKFB2, OR7E24, HIVEP2, SLIT1, LIMA1, HOXD9, SNX25, GPR34, VPS13D, SRRM4, DCAF8, EPPK1, MDH1, SYCP2L, CACNG8, KHDC4, GIMAP7, SLC4A7, SIM1, KIF18A, PCNX1, MXRA5, ARHGEF12, CPLANE1, CCDC187, FRMD7, LENG8, ANKDD1A, MTDH, SYN2, FSD1, PEX3, EFCAB5, SCAND3, ASPH, GPR158, RAB11FIP4, SLC26A8, ANAPC1, CCDC180, AFAP1, CCDC6, NPAS3, LRRC36, WHRN, OGFRL1, TSNARE1, ABCA1, AUTS2, MX1, ELOVL4, SALL2, SH3D19, GRM5, MXRA7, THSD1, DOK7, CFAP74, PROSER1, TMEM25, CCDC27, NOS2, CLMN, FBXL13, VEZF1, USP4, HRC, PALM, ANKRD17, ZNF7, SPATA13, GOLGA8J, BLTP3A, TIMELESS, BHLHE22, GTF2IRD1, SLC16A1, ANKFY1, TOPBP1, ING1, CRB2, APOOL, SLX4IP, LIMS2, CASKIN2, EPS15L1, JAKMIP2, PHLDB1, CAMTA2, DOCK5, TRIP11, SETMAR, ZIM3, PBLD, ZFHX3, ARHGAP18, STARD9, PDLIM5, MYOM3, NPHP3, EEA1, FCHO2, SLC22A1, USP31, RNF111, DENND4A, ADPRHL1, ARL6IP4, AUH, NPAT, AP3B2, DCLK2, PITPNM2, NAF1, FST, ZNF397, ZDHHC5, TNKS, ABLIM2, TMEM67, CUL9, RERE, FAM90A23, MPHOSPH8, DNAH11, B4GAT1, PITPNM1, TRIM37, ERICH5, SPEF2, CPNE7, MAP7, NEDD1, MFAP3L, ADGB, PPP1R13B, GCFC2, SLC6A4, DLGAP4, EHD4, MOB2, TPBG, TSC1, TP53TG5, KMT2B, TSHZ3, CHMP4A, ZNF426, GPR61, PRDM14, KCNB1, NRG3, FHAD1, ZNF687, GOLGA6L22, TRANK1, FAM90A1, HOXA11, TAF1C, MTUS2, SERPINA7, ZNF174, VTI1B, POU4F1, CCDC66, NBN, CACNA1H, CLIP4, ATXN2L, CNKSR1, H1-1, VIRMA, CNKSR3, BACE2, DRC2, TTN, SLC16A3, ANKRD30B, PSD, AMIGO1, ATG9A, SPEN, GAPVD1, SLC14A2, FHDC1, TRIO, CTPS1, CDC25B, FIGN, FAM133B, SPATA7, ASTE1, CCDC7, EPN2, CLASP2, BCORL1, NAP1L3, PSME3IP1, RNF148, DNAJA3, NR6A1, SNAPC4, ZNF827, GPI, CNTNAP3, KLF6, NAT2, ATXN7, BOD1L1, SCRIB, HECW2, TRMT5, TRPC6, RESP18, FAM228B, C1orf53, PLCB1, ATG9B, YARS1, RIF1, ZYG11B, RALGPS1, ADGRF4, PKHD1L1, ERCC6L, LARP1B, CUBN, MACF1, SEC23IP, MSANTD2, MTOR, MBTPS2, RPRD2, ARCN1, BRWD1, GRID1, ZBTB46, FLNC, SLC1A3, PRAG1, CRTC3, RSF1, HNF1A, ABCB6, MTMR2, CSN2, SIPA1L1, CNTNAP4, MUC20, PKIA, SCN3A, KCNIP4, TNXB, SMARCA5, USP19, BMPER, HIPK2, INTS3, GOLGA8S, LEKR1, SPATA31D4, SLCO6A1, MAP7D3, NUP188, PTPRC, METTL18, TTPAL, KIF1A, HSFY1, MLLT6, FMNL3, CDSN, DHX16, MUC3B, JAK1, ZNF692, GOLGB1, MEIOC, KIR2DL5A, KCNC2, SETD6, SLF1, DST, TTC7A, NOL4, IPO9, ZNF236, CCDC106, MPRIP, LILRA6, ADAM32, TMC8, AKAP6, SAMD8, HACL1, KCTD17, ZNF638, CRIP3, UTY, AHDC1, EPB41L5, CSF2RA, DNHD1, ERICH3, CEP192, NFS1, ANLN, PTPRZ1, CEP170, FAM124B, DOCK3, VPS35L, TCOF1, MYH9, BICRA, USP17L7, GATA1, MN1, COQ9, TDRD7, ARHGAP40, TLK1, STAP1, CARMIL1, OR10Q1, EVI5L, ACIN1, BRDT, EML4, RIMOC1, WWC3, POU4F2, CSPP1, PRKD2, ADGRF5, SOX6, LBP, LOXHD1, FAM227A, IWS1, SORBS1, TRUB1, GSC, THAP4, ECM1, ZNF184, GOPC, RTN2, NPFF, UBR4, DLG3, ARHGAP32, CIRSR, ITSN2, ASXL1, JPH3, HNRNPA2B1, TC2N, ELAVL4, GOLGA8H, SETD1B, FHIP1B, RNF213, MUC17, RTF1, SRF, RADIL, RUNX3, STAC2, EIF3G, INCENP, ZNF683, BAG4, LYST, PSENEN, HOOK3, WDR72, CCDC110, RALGAPA1, EMD, LENG9, CCNT1, LCA5, USP49, TNRC6B, HLA-DRB4, FNBP4, ARHGEF17, ACOX3, RBFOX1, GSK3A, NUCB1, PABIR1, TCP11L2, ARHGAP23, IMPG2, OMG, KLHL9, GNAZ, CDC14A, ADAMTS1, GON4L, MTTP, B3GALNT2, HEG1, PCIF1, DNAH7, PCDH19, ZBTB16, TRPM7, DNAJB8, GABRQ, ZNF142, ESAM, RICTOR, SRSF11, HDX, RESF1, SOCS1, FGD3, HNRNPAB, MLLT1, FLNA, FKBP15, CCDC170, HELZ, UTP14A, DSP, HOXA3, AGAP2, PPP1R3C, GIGYF2, CEP295, NKX1-1, SLC2A13, CDC42EP4, CDK17, SCARF1, NRXN3, TEX55, RUBCNL, TACC3, MEAK7, CEP112, SAFB2, LCOR, FAM90A9, IRF9, ZKSCAN7, RLF, FAM90A22, EIF4G3, ZNF697, PPTC7, CUL7, SLF2, ITPKA, APOB, BAZ2A, MICALL2, ANKRD27, KLHL1, MAMLD1, RMDN1, MCOLN3, PDS5B, ARFGAP3, NR1D2, CCDC68, ZFHX2, AFF1, USP45, L3MBTL1, GTF2H1, RNPS1, ARHGAP33, IGBP1, FHOD3, PHLDB2, FAM110A, EPB41L2, ATAD2B, KIF1B, NOPCHAP1, AAK1, WDR97, XIRP2, TEX44, CFAP44, CALY, BCAP29, MAN2A1, GLCCI1, BORA, ARHGAP6, EFNA1, CALCOCO2, HIRIP3, EHD2, ING3, AXDND1, CUX2, LRIF1, ZBTB21, DIP2B, OR1J4, SYT11, MED1, FNIP2, PHB1, PDE3A, SDE2, NDUFAF2, EVPL, DCHS2, NUP153, CHML, DNA2, CHD6, UHRF1, RASGRP1, SREK1, TMEM40, ZBTB40, ZNF853, LRFN5, FGF5, CEP43, LZTS2, LVRN, ZNF507, STK38L, OXR1, CACNA1G, ICE1, CCDC112, DPP10, SLC12A3, TIGD4, PROM2, IQCH, EPRS1, RAD51AP2, TEX2, CASP8AP2, GPATCH1, OPCML, ARHGEF6, SRPRA, ESCO1, SEMA3C, GPR161, EVI5, ZEB2, BECN2, DDB1, BLOC1S3, INPP4B, RANBP10, MYOF, FANCI, MSC, CES5A, GH2, GLIS3, TRIP4, ISM1, FOXN3, RAI14, MYO10, GSE1, RMDN2, WSCD2, RP1L1, CEP104, CPOX, ADGRG6, MUC16, MTF1, AGBL2, SRPK2, BRPF3, IPCEF1, MAMDC2, BCL3, HMX2, MLLT3, ANKRD36C, RHNO1, CHD4, STAG3, CEBPB, MACROD2, ATF6, GIT2, RGPD8, BCL6B, POU6F2, PTCD3, FGF14, KMT2A, CCDC73, UBE2E1, DNAAF11, JARID2, DPYD, EIPR1, NEK10, CELSR3, AK9, TMEM161B, LIN9, RHOBTB2, GOLGA5, TUB, SRP68, EP400, PKN3, AJAP1, LGALS9C, ATP7A, LRPPRC, TMIGD1, CLASRP, PPEF2, CASS4, RNF135, GAS2L1, NDFIP2, ANKRD50, ERVV-1, FCER2, MAPK10, CAVIN1, ATXN2, JCAD, FAM90A26, VCL, MGA, EPC1, NR4A1, SLU7, MAP4K4, KIF15, ALMS1, HECW1, SLC7A6, PRX, UNC80, CASZ1, SIRT7, GTF2E2, LAIR1, TMEM131L, ST13, CHSY1, DHX29, TP53BP1, MAP1A, ADAMTS5, LHX4, LRR1, MYH13, MPHOSPH9, CILK1, EPHB6, NPY5R, POTEE, BRD8, UGP2, MT-CYB, SENP6, EPS8L1, TMEM237, ARMH2, GOLGA6L6, ZNF653, PLCG2, N4BP2L2, TRAP1, FSD1L, PLCH1, PDZD8, OTOA, TUT4, CPD, MEX3A, MTSS2, SSH1, NKAP, LRRC31, ZCCHC14, GOLGA4, CRYBG3, TRPC7, EPB41L3, AMER1, HMX3, FAT2, ZKSCAN2, PLEKHM3, TANC1, INTS4, PPM1F, HEATR5B

Column: 41598_2017_5960_MOESM3_ESM.xlsx-Supplementary_Table_3-Unnamed_62
Caption: kinase substrates from PhosphoSitePlus6, we generated high, medium and low stringency consensus motifs for **3**  Supplementary Table 3
Genes (162): DEDD2, SFT2D1, BICRA, NT5C1B, CCDC88C, DACT3, CYP4F8, CDC42EP3, TEX15, BRWD3, GPR153, JAG1, SOX3, AGAP9, KIF18B, PCF11, FAM227A, PNMA3, SEZ6L2, ALKBH1, FBF1, FHIP1B, NKTR, KIF26B, KIAA1217, ADD1, AGAP5, MYH15, GREB1L, DMXL1, IKBKE, LPIN1, CLASRP, SRRM3, SLC6A17, ACAN, MED4, SOX6, TTLL11, APC2, FILIP1, ARHGAP9, EIF4B, B3GLCT, NDST4, AFAP1L2, DIAPH3, EVC, ING4, NKAPL, TRPT1, RABGAP1L, GLIS3, CKAP5, RRBP1, TCF20, ZC3H18, HSD17B4, FRMPD3, SLF2, PTGDR, SRRM1, KCNN2, RLN2, AHCTF1, IARS2, GPATCH8, BGN, PPP1R14D, ELAPOR2, SRRM4, CNOT6L, BAZ1B, FDX1, COIL, ETV3L, MINK1, NADK, SCN7A, OBSCN, FCRL3, RLN1, RASAL2, SPECC1L, CLIP1, NPAS3, MEPCE, KIF16B, USP9X, ARL6IP4, ADGRG3, ZCCHC14, SGIP1, BIN2, PRPF40A, TOGARAM2, ARHGAP21, HIRIP3, CFAP69, MACF1, ZC3HAV1, HMGXB3, SOX21, SETBP1, PCNX4, GRID1, MSL2, ITGB1BP2, FIRRM, SCAF11, LAYN, EVC2, WRNIP1, ZSWIM8, HDGFL2, CHRM1, INCENP, MEX3D, IWS1, ITGB4, C3orf18, DNAAF5, STXBP5L, MCC, LUM, STAG3, PNN, HUWE1, USP9Y, RBM34, TBC1D1, GRAMD2B, ZNF644, PRPF40B, SRRM2, EIF3A, AGAP6, RSL1D1, RAB44, GEMIN5, ZMAT5, AGAP4, SPECC1, IFRD2, SRSF4, SOX1, DNAJC2, JADE1, FRY, RTF1, SASH3, INSYN2B, SACS, IER2, TTBK2, FAM133B, CNOT1, SH3BP5, SOCS7, RYBP, AFAP1, MAP3K2

Column: 41598_2017_5960_MOESM3_ESM.xlsx-Supplementary_Table_3-Unnamed_63
Caption: kinase substrates from PhosphoSitePlus6, we generated high, medium and low stringency consensus motifs for **3**  Supplementary Table 3
Genes (749): ESPN, CPT2, TPCN1, PPP1R15A, DCTN1, CLMN, ZNF816, ZSWIM8, ZFP36L2, GAL, CACNA1H, NAV3, SLC2A12, CNKSR1, CENPT, CREBZF, SYCP1, CASKIN2, TTN, AFF1, MAP7D3, TNRC18, ZNF644, EYA4, EML1, HNRNPD, XIRP2, EIF2AK3, TKFC, C5orf24, NPAS3, ZNF746, DCST2, PDE4DIP, KIAA0825, PITPNM2, UBQLN4, FBF1, PCDH17, CGB1, EGR2, FSIP2, MYO9A, BBS9, SSH1, ZNF48, MESP2, TSFM, FAM193A, SYNRG, APOBEC3C, CLEC7A, PKD2L1, MED29, GPR157, SOCS3, RB1, HIVEP3, TTC28, NYAP1, KIF19, OR4F3, GAS2, DUX5, HSPG2, FPR1, TAOK2, PHIP, WNK3, ATP5MC2, SF1, TAL1, DLST, PDLIM3, FAM120A, SMARCD2, MUC16, CLASP1, SCMH1, SNCAIP, MAP3K5, DLC1, GAPVD1, RPRD2, DLX6, FRYL, SHROOM4, RBM15, LOC102724197, TTLL2, RNASE9, SH3BP5, APCDD1L, SUN5, SRPK1, ZXDC, SYBU, ZFPM1, RUSF1, GRID2, PCYT1B, RWDD2B, ZNF777, MAP6, N4BP2, ARID1B, GOLGA7B, SIRPA, HERC1, BMP6, ATP13A1, BTBD6, SECISBP2L, KIF24, TSC2, ATM, PLEKHA6, MUC4, MITF, MDFI, H1-8, CHD7, ASXL1, ARHGAP35, SNAPC4, LIPT1, GATA5, ICE1, WWC1, AGBL1, DDX49, DMRTA2, ZNF534, RIMS1, CNOT12, MUC12, CDC40, HCN4, NOX5, KCNS1, ANKRD13D, DIDO1, TMC2, WAPL, ZNF354A, MAP3K6, PCNP, ERBIN, SNW1, NCOA6, SOWAHB, H3-3A, ENDOD1, FPR2, ABHD8, DLGAP4, HIPK2, OSBPL10, GPR173, ARMCX1, REV1, HMCN2, CGB3, C2orf81, HERC2, FBXL13, ABCA7, WNK2, JUNB, WDR90, ZFYVE9, TMEM184B, WDFY3, ZNF395, HGS, MATN2, CCDC85C, EML6, ATXN7L2, SALL1, ACBD3, MTA3, CDH26, GCN1, TCTN1, TRIM46, PXN, CACNA1A, ATXN2L, TNIP2, PCDH11Y, TBXA2R, TRAPPC14, ACP4, SETD1B, C5orf63, IGF1, ANKS1A, HERC6, TNFRSF10D, TSSK1B, GGT1, ADD2, TRAM1, CD46, PPFIA1, COL18A1, SRRM4, LPA, TRIL, IL2RB, ATG2A, FOXD3, PRRC2A, HID1, NRXN2, ATXN7L1, AEBP2, HSPB1, TSLIG2, PHTF2, CHD9, HMGXB4, WWC2, BRD10, SREBF2, KDM6B, FOXK2, HJV, ZNF316, TRIM47, NHSL3, OR52L1, IGDCC3, KDM4A, DENND2A, DHDH, KAT2B, HHLA1, DUX3, C18orf54, MLXIP, SLA2, TINF2, PRX, RNF214, YJU2B, ADCY8, IFI16, DENND3, IGLON5, PACS1, ZNF836, CMYA5, NKX3-1, SPTY2D1, NOTO, TNK2, CPAP, WNK1, CSMD2, ASPH, TSC22D4, ESYT2, C10orf95, LTK, MUC5AC, DTX1, DGKQ, LILRB2, OR4F21, MAPK10, MED25, DNM3, UNC5A, IL40, EPHA7, STX10, SLC4A11, KLHL1, GAS2L1, MUC1, PLCL1, CSAG2, TMEM201, DIS3L2, GAK, MYPN, KIF18B, PHLDB1, GRM1, SNRNP40, GGT5, GPRIN1, AIRE, KCTD3, LMNB2, CARHSP1, TNRC6B, FAM13C, CDC42EP4, FAM217B, ZNF578, DGLUCY, PHF10, GNAS, STAG3, SPEG, EP400, ATRX, MCPH1, PRR23B, RNF213, H1-1, KANK2, WWP2, TRRAP, SH3RF1, ADAM30, SP7, PIK3C2G, KIF26A, NFATC2, PACS2, MAGEB2, PCDHGC4, TNS1, CBX7, INCENP, ZNF592, ULK2, CCDC185, KRABD2, FNBP4, ARID2, KDM3A, ZNF703, CCDC166, CABIN1, ERRFI1, H3C15, TMUB2, DTNA, PPFIA2, RALGAPA2, SP8, BRWD1, PTPRJ, ADD3, ENTREP3, SRRM5, KLHL29, LIX1L, IER2, FYB1, SSC5D, NKTR, DMRT2, USF3, PLEKHG3, RAX, MTUS1, TMEM126B, RP1L1, ZNF808, ROBO1, RAD23B, FGD1, PRR36, PDC, KRT9, GBA2, WDR33, ZIC3, FAM149A, AHCTF1, FBXL5, SH2D3C, ATP7B, ORAI3, THRAP3, WDR26, SETD5, ABI3, MYSM1, KCNN2, CLSPN, CLIP1, TBX3, KREMEN2, SLC66A3, FRY, C6orf132, H3C1, NFKB2, KIF22, RBM14, S1PR5, CREG1, TEX55, MYCN, ADRM1, KIF26B, SHH, AMH, MTCL1, PRIM2, RFX7, ABLIM2, PXDN, BCAM, TCP11, NFIC, TNKS2, IRS1, BAHCC1, TCF7L1, ECSCR, PPP1R3E, DSP, BCL6, LMNTD2, SGCE, MOV10, SRSF10, PRAG1, PGM1, RCOR1, SORBS3, CC2D1B, MAST1, BAZ2B, SRSF11, FBXO15, GGT6, PRKAA1, SRRM2, USP43, SALL3, TPRX1, CPSF2, CASKIN1, ARFGEF3, PARVA, FAM117B, TAF1C, C1orf226, CHRNB4, RNF225, DOC2B, MLLT1, TCTN3, WDR44, FBXO34, MMP19, ZNF217, RBM5, BRD4, INPPL1, STAC, STK36, DOC2A, FCRL5, ARPP21, THPO, BCS1L, FOXK1, SMARCC2, TFRC, CSF1R, CCDC180, CPNE7, MTSS2, MED12, SYDE1, TRA2A, FAT3, APOBEC3F, KLF12, DOCK5, PRRC2C, PAX1, AMPD2, SH2B3, C5AR1, NSD3, KLHL4, CRACDL, TMED8, ENTREP1, VIT, TNFSF12-TNFSF13, SPATA1, CNST, SCRIB, RPS6KA4, USP4, KLHL17, TCERG1, MRPL16, RPUSD4, IGSF1, YY2, TRO, TMEM108, PKP4, ZNF628, BACH2, RNF223, PBX4, ZNF611, PCLO, CIC, ARHGEF1, PSD, SRPK2, GPR4, TMEM65, KLC2, FZD7, SIX6, LEMD3, CHMP2B, BPTF, CELSR3, ASH1L, ABTB3, AGXT, MUC19, PCNT, SRRM3, ANKRD17, ALS2, HHIPL2, PPFIBP1, RIMS2, ZAN, ZNF467, SHANK1, ULK1, USP15, DECR2, DIP2C, CRYBG2, SUPT20H, SPEN, ITPRIP, PPARD, MAPK7, SHISA8, FHDC1, DSCAM, MAGEC1, BIN2, FRG1, WIZ, FHOD1, KIAA1671, H1-10, NKAP, RNF168, MAP3K21, SNX17, ZNF33A, RFC1, TCOF1, GHRH, TIAM2, UCN, PLPP3, POGZ, RXRG, KHDRBS3, ITIH5, SNIP1, SLCO5A1, UBE4B, MBD5, PKN1, FAM171A2, EML4, KMT2A, BAIAP3, NPDC1, MAGI3, CITED2, AFDN, FAM110A, ATP5F1B, EHMT2, H1-4, ZBED4, HTR6, TCF3, C1orf167, CARMIL2, FBXO45, ZNF358, NGF, WDR87, ACD, KCNJ16, RHNO1, TOGARAM1, PLEKHN1, WWC3, ZNF775, ADGRF3, ELL, DYRK1B, CXCL13, FOXN1, CADPS, GIPR, IRF2BP1, HCRTR1, SLC5A9, C1QTNF4, CLBA1, FAM117A, ARHGAP27, KRT26, IRAK1, PROB1, RXRB, KRT1, NR3C1, MCL1, ITPKB, AXIN2, RGS9BP, KLHL5, ZNF469, H3-7, RHPN1, NOCT, FAN1, TNFSF12, USP31, KIAA1614, IQCJ, ADAMTS19, FAM186B, BDP1, GLS2, POLQ, VPS13C, TRIM3, IGSF9, SLAIN2, SRSF6, HRNR, CYLD, ZFR2, SHROOM3, CIPC, EPB41L4A, ASXL2, DUX1, EIF3H, CNGB1, INPP5J, CFAP107, MCM9, MAP3K12, KRTAP4-16, ADCY5, STARD9, RASD1, TTLL5, TRIM9, SYNGAP1, TOX3, TSHZ3, SCML1, AGFG2, LNX1, TENT4B, PCDH8, RANBP2, KDM4B, CGB2, LYG1, GPR37, PRKAA2, TRIM50, PURA, SATL1, POLG, ATXN2, ZFHX3, KIF5C, ZNF816-ZNF321P, FCRL1, CGB7, MLLT10, ITPRIPL2, ANK3, KANK1, RNF20, CCNL2, ABCA13, MESP1, IKZF1, RREB1, NOS3, SPECC1L, GLS, MLLT6, WAC, SKIC2, IGFN1, SELENOO, CAMK2D, ZNF142, PRAMEF12, SLCO4A1, DLG5, CDK5R2, ITGB4, KIR3DL2, LZTS3, ELF1, DPF2, ZFHX2, CEND1, SH3RF2, STAU1, EGR1, PCDH11X, COP1, C8orf34, FGD3, NDRG2, ANKRD33B, SGSM2, ZMYND8, SKIL, SASH1, PPIP5K2, WDR46, SLC4A2, DCDC2B, FOXF2, RECQL4, OR1I1, IRX4, SLC16A14, SRSF4

Column: 41598_2017_5960_MOESM3_ESM.xlsx-Supplementary_Table_3-Unnamed_64
Caption: kinase substrates from PhosphoSitePlus6, we generated high, medium and low stringency consensus motifs for **3**  Supplementary Table 3
Genes (679): RAB11FIP5, MICALL1, TMC1, TTC14, CMTR1, HNF1A, DCST2, PRCC, DEK, DCAF8L1, EAF1, CADPS2, SMARCA4, RFWD3, ITPKB, BRPF1, CHD8, THOC5, EIF5B, FAM90A1, PHLPP1, ZNRF3, CEP170B, MBTD1, MADD, ZNF407, SYN2, CITED4, FIP1L1, OBSCN, BAZ1A, SLC38A4, ASH1L, SH2B1, MAP1A, ZFP36L2, CITED2, KBTBD6, AKAP6, CENPB, ANKZF1, LRRC66, RBM19, SPDYE6, DCAF5, TBC1D1, KIF1B, DMP1, HLX, NR1H2, AHDC1, BAZ1B, ZDHHC8, NRK, SPEN, KIAA0232, GOLGA7B, GCFC2, TOM1L2, ARID4B, NCKAP5, MUC16, NDRG2, EAF2, TUFT1, APOBR, MIDN, SCN1A, SREBF2, ZC3H18, TCF3, ERICH2, MBD6, RAD54L2, CAAP1, ANKRD12, ZBTB4, CSF1R, IBSP, RNF111, DSPP, ZNF142, ARK2N, TMEM40, FAM90A8, SYT14, NPHP1, MYCBP2, SOX11, TXNDC11, EIF3CL, RMDN3, ERCC5, NKX2-2, MAP3K10, MCTP1, EIF3C, PNN, AP3B2, SEPHS2, MLH1, CUL4B, AGRN, GLI1, MEX3B, FAT2, ZNF653, FAM43A, GPR179, EIF4G2, ARHGAP29, INPPL1, PRRC2A, UBR4, DCAF15, FAM90A23, BORCS6, BRWD1, THRA, NCOR2, JUND, TONSL, ATRX, ZIC2, PURA, E2F4, ATN1, TSSC4, MAGEA9, GDF11, RBM45, ZSWIM8, TCOF1, BRDT, GSPT2, NFE2L1, SIRT2, HIRIP3, BRD2, BAHCC1, ERP44, ZC3H3, MAP3K13, ARPP21, LRP3, EGR1, USP6, UTP25, INTS5, DMRTA2, FAM90A10, RING1, USHBP1, XKR4, SRRM1, RREB1, NFRKB, C19orf18, MARF1, MBTPS2, REXO1, CREM, SH3TC2, RAI1, RRP1, PRUNE2, HTR6, SNAPC4, UBAP2, UBR5, KLHDC4, CEP164, KRT10, AFF2, CBX2, PRPF40B, PRDM2, CD6, TECPR1, ZNF821, CIRSR, ACBD5, NOC2L, UBE2E1, ZNF853, PPEF2, CLSTN2, CELSR2, AMZ1, CALCOCO1, PAF1, ACAN, SPIRE1, CSRNP2, SALL2, OSBP, GMNN, SUPT6H, TGFBR1, PER2, NPAS3, SBNO1, EHD2, KANK3, MEX3C, KCNIP3, STYXL1, GTF2F1, SUB1, PCDH11X, HP1BP3, SZT2, CHIA, BICRA, SLA2, TWIST1, PABIR2, GPATCH1, SRGN, INTS1, KRT77, SVIL, CYLC1, LZTS2, AFF4, LMTK3, NRG2, UNKL, HEG1, RAPGEF5, ADCY5, TRIM26, SPDYE16, DMKN, IGSF10, NCKAP5L, TSC22D4, ARHGAP33, FAM193B, NACAD, TSR3, TNIK, CBARP, TAF1, ERF, MYZAP, CELSR1, TRIM33, OVOL2, MX1, FAM110B, MAGEB18, DEPTOR, MIER3, IFT46, CBX3, PPIG, PPP6R3, NBEA, BRD3, FGFR1, DRP2, U2SURP, MIA3, GJA3, SPEG, KRI1, C19orf33, NAP1L3, MAX, CRACR2B, KCNV1, MED13, MRPS28, ZNF568, ZCCHC10, NOLC1, LZTS3, CDC25B, OPN3, GPATCH2, UNCX, AFF3, FAM90A14, SHE, ANAPC15, PNISR, AUTS2, IFRD1, RNF113B, ABCC6, CC2D2B, SCAF1, EDC4, PTCD3, NKAP, HSPB7, TGFB1I1, KRT9, ARL6IP4, ZCCHC17, CTDP1, VHL, SPACA3, GBX1, MICAL2, FAM53A, FAM193A, SLC27A3, LOXHD1, FTSJ3, ZNF865, TSR1, SETD1A, SKOR1, ANKRD11, SALL1, SH3PXD2A, DLGAP4, CCSAP, PDAP1, PPP1R15B, TTBK1, PRAG1, ZCCHC8, KIF21B, GRAMD1A, BMS1, KMT2B, SIDT1, RTBDN, RRAD, RSF1, TEAD2, MAPKBP1, TNRC18, EN1, UBTF, HDGFL2, C2orf68, SRRM2, PLEKHG1, TMEM51, TEX2, TIMM8A, CLASRP, MED4, HIVEP3, RNF19A, CADPS, SOWAHB, ZNF687, CXXC4, GPC1, NINL, WNK4, CDC40, AGBL2, IFT38, IRS1, SDAD1, RNF19B, NR1D1, FAM9A, POU4F2, TBC1D10C, NUCKS1, MEFV, ACVR1B, SPDYE5, WDR81, CLSTN1, AEBP2, EBNA1BP2, SOHLH1, RNF126, NAF1, MAPK8IP2, KNDC1, WDFY3, ZNF217, KANK1, MEIOSIN, BMPR1A, ZNF503, APPL1, APC2, PPP1R15A, ODAD2, DGKI, TMEM183A, PRG4, GOLGA8B, ANK2, VRK3, CELSR3, COL17A1, KAT6A, TJAP1, PCDH11Y, COIL, PRICKLE1, VCF1, HIC1, RIPOR1, GPC6, LIX1, DNHD1, BRD4, SHLD1, HUWE1, PPRC1, RGS9, CIC, PRDM10, NOL4L, CASS4, DNAJC8, ATXN7L1, GNAS, NOPCHAP1, CARD11, DYRK1A, NKTR, YEATS2, BOP1, LRFN4, STARD9, SYNJ1, EVA1A, CDHR5, ZNF281, RNF10, NES, CIITA, TCF7L1, CCDC61, COP1, MAPDA, CFDP1, CTR9, PRPF40A, PHLPP2, KAT5, PANK4, FXR1, ASPM, ZNF746, JMJD6, PHF14, OTX1, MAGEA4, PLCB2, CCDC51, PSME3IP1, UBE2O, KIF1C, FAM90A7, LEO1, FAM90A9, HERC2, VPS35L, TDP1, EIF5, CDHR2, TSHZ3, C1orf52, DIP2C, TRIM45, TUBGCP3, NCAPD2, RTF1, ATP6V1B1, MLLT6, CCDC13, RALGPS2, SKIDA1, CDK11B, PPP1R12C, CWF19L2, CFAP97, MPRIP, USP4, LRRC58, MYH8, NOTCH2, LMTK2, AP3B1, WDR88, PHRF1, CCNT2, PPP1R12B, TG, GLCCI1, KMT5B, LPCAT1, BLTP1, MCM7, FAM90A22, CLUH, NCOR1, ANK3, KCNMA1, PDE3A, BCAN, ROBO4, HECW1, EPB41L2, SEL1L, HRC, WNK1, SUMF1, UBQLN4, PSD2, SRL, MSRB3, PHF1, ZNF703, SMG5, SCHIP1, DCAF1, CHD9, BAZ2B, NKX6-1, CNGA1, MAPK8IP3, EHBP1L1, NAV2, ANKRD13B, FBXL19, MPDZ, FCHO2, ARL15, KIAA1614, ARHGAP22, SPDYE2, IRX3, FRA10AC1, NELFCD, KDM4C, REM2, MED12, SRCAP, USP24, ACAP3, MAST4, LTBP1, CHD2, POU3F2, RANBP10, GRIN2D, IL12RB1, EML3, SRGAP2, ADAMTS18, CWC22, TSC1, KLF6, TAP2, CUX1, PPP6R2, MLLT1, PIAS4, NKAPD1, SHCBP1, HCN4, INAVA, ATP6V1B2, FOXO3, TCF20, SOX4, CHD1, TENT4A, CDK11A, UTP18, TLN2, PDZD2, FNIP1, ZBBX, FAM133A, IQCJ-SCHIP1, ATXN7, FAM133B, CACNA1I, SETD1B, EIF1AD, TAF1L, GPALPP1, KRT15, ZSCAN29, RNPS1, SLF1, MAGEC3, PTPRC, CBL, MYOCD, CEP350, KCNA4, PPP1R37, SLC38A12, ACACB, PTPRZ1, BMPR1B, MAP3K21, PEX1, DACT1, TTC34, MUC19, NIBAN1, FOXC1, LIMA1, TSC22D1, BRAF, SERTAD4, CHFR, RPH3AL, ATF1, ZNF622, DLX2, DMWD, ZDHHC7, HECTD4, PPP1R12A, GTF2IRD1, PLEKHF1, POU6F2, UBXN1, KMT2A, PCIF1, HDGFL3, ZFC3H1, EFCAB14, BCL6B, KANSL1L, RABL6, DISP2, PRDM8, JCAD, GCOM1, ESF1, ULK1, DIDO1, GPRIN2, BHLHE22, RLIM, C2CD4C, CMYA5, FAM120A, DDX27, TAB1, SF3B2, LRIT2, SLTM, DACH1, FAM90A26, AHNAK2, MLLT3, SPDYE2B, MEPE, ALG1L2, CDSN, GTF2E1, PRR13, CBX5, TRIM44, EPHB6, SUN2, DDX28, FRMD4A, DACT3, LRFN2, JRK, NFKBIB, ZDHHC18, ITGA5, MYT1, ING3, AFF1, BRWD3
